Gene lists read by software from the paper's tables and supplementary files (Rummagene). Names were converted to human gene symbols, whatever the organism studied; row order is not kept.

Genes (14): DMD F9 FBN1 HTT IL2RG INS LDLR MITF MYH7 NLRP3 OTC PAH PKD1 SURF1
Column: jrd-67-177.nxml--Gene_targeted
Caption: found that mosaicism in gene-edited offspring was reported in 18 out of 23 studies (**Table 2**)  Gene editing efficiency and mosaicism of resulting offspring/fetuses in studies using cytoplasmic microinjection- or electroporation-mediated gene editingRELAB2MvWFCD163CD1DMITFSox10 (point mutation)recombinant human serum albumin (knock-in)Parkin, DJ-1, PINK1GGTA1DMDIL2RGNANOS2PDX1GHRIGF2ANPEPCMP-N-glycolylneuraminic acid hydroxylaseTYR, IL2RG, RAG1MSTNTP53PDX

Genes (16): ANPEP B2M CD163 CD1D DMD GGTA1 GHR IGF2 IL2RG MITF MSTN NANOS2 PDX1 PODXL RELA TP53
Column: jrd-67-177.nxml--Gene-edited_total_offspring_and_fetuses

Paper: PMC8238678
